Source: Rummagene, which extracts columns of genes from supplementary tables. Genes are given as human symbols even where the study used another organism, and not in the table's order.

Genes (22): CRY1, DIPK2A, LAMA3, TSC22D1, MMD2, SLC2A5, SLC25A25, G0S2, GLYATL2, INHBE, OAF, MTMR7, DUSP1, SREBF1, CSRNP1, NPAS2, SEBOX, HCN3, KCNA1, EXTL1, ALDH1B1, CYP17A1
Column: mmc1.docx-1-Gene_name; mmc1.docx-2-Genes; mmc2.docx-1-Gene_name; mmc2.docx-2-Genes

Paper: PMC11550036
